Paper: PMC13545235
Source: Rummagene, which extracts columns of genes from supplementary tables. Genes are given as human symbols even where the study used another organism, and not in the table's order.

Column: 41467_2026_76853_MOESM6_ESM.xlsx-UPN03_CTRL-Gene_Names_primary
Genes (50): RPL35, RPL23, STATH, MYO1F, TUBA1C, MEGF8, RPL10, NBEAL2, HNRNPU, FABP5, CST6, DRC3, RPS27A, PRH1, FAU, NOTCH4, DGKI, BLMH, OSBP2, CALML5, COL1A2, CD99, H1-5, GRIN2B, RPL28, RLIM, HNRNPA2B1, SBSN, SP3, WIPF1, RPL19, COL3A1, RPS7, RPS3A, HRNR, RPS11, RPL7A, DSP, UBQLN1, ARG1, DAZAP2, GAPDH, RPS24, CCDC187, RPS6, SLC19A3, GOLGA8F, ENO1, ACTB, H1-4

Column: 41467_2026_76853_MOESM6_ESM.xlsx-UPN03_CTRL-Gene_Names
Genes (32): CST6, RPL19, COL1A2, NBEAL2, RPL10, BLMH, RPS24, DAZAP2, FABP5, SP3, HNRNPU, CCDC187, WIPF1, STATH, GRIN2B, COL3A1, SLC19A3, RPS7, MYO1F, FAU, GOLGA8F, DGKI, ARG1, RPL28, DSP, RPL35, CD99, ACTB, ENO1, PRH1, RPL23, RPS11

Column: 41467_2026_76853_MOESM6_ESM.xlsx-UPN03_CTRL-gene_list
Genes (51): ACTB, RPS6, NBEAL2, TUBA1C, WIPF1, HRNR, RPS7, RLIM, UBQLN1, HNRNPA2B1, ENO1, ARG1, RPL10, STATH, SLC19A3, H3C15, RPS11, RPS27A, RPL7A, OSBP2, SBSN, PRH1, DSP, GAPDH, HNRNPU, CALML5, GOLGA8F, RPS24, NOTCH4, GRIN2B, FAU, CD99, RPL23, RPL19, RPL28, RPS3A, BLMH, CCDC187, MYO1F, SP3, CST6, RPL35, MEGF8, H1-4, H1-5, DAZAP2, COL1A2, DRC3, COL3A1, DGKI, FABP5

Column: 41467_2026_76853_MOESM6_ESM.xlsx-UPN03_ARA-Gene_Names_primary
Genes (30): STATH, MUC12, KCP, SCAPER, OSBP2, TMED10, HNRNPU, H2AC1, FAS, STAT6, IFI30, HNRNPA2B1, SBSN, LILRB1, CDH1, ITGA3, CYP1B1, DSP, NOTCH4, ATP6V1F, DDX17, RPSA, TGFBI, HRNR, FABP5, NBEAL2, ADRB1, GAPDH, ABLIM1, CD99

Column: 41467_2026_76853_MOESM6_ESM.xlsx-UPN03_ARA-Gene_Names
Genes (20): CYP1B1, ABLIM1, RPSA, CD99, FABP5, TMED10, OSBP2, SCAPER, STATH, STAT6, NOTCH4, LILRB1, GAPDH, FAS, DDX17, IFI30, DSP, HNRNPU, KCP, NBEAL2

Column: 41467_2026_76853_MOESM6_ESM.xlsx-UPN03_ARA-gene_list
Genes (31): DDX17, DSP, SBSN, LILRB1, ITGA3, TMED10, H4C1, ADRB1, FAS, CDH1, OSBP2, RPSA, FABP5, GAPDH, IFI30, MUC12, ATP6V1F, NBEAL2, ABLIM1, TGFBI, HRNR, SCAPER, CYP1B1, CD99, H2AC1, HNRNPA2B1, HNRNPU, STATH, NOTCH4, KCP, STAT6

Column: 41467_2026_76853_MOESM6_ESM.xlsx-UPN04_CTRL-Gene_Names_primary; 41467_2026_76853_MOESM6_ESM.xlsx-UPN04_CTRL-gene_list
Genes (44): DDX5, ACTB, APOBR, DRC3, PIGT, HNRNPC, ATP6V1F, TMED10, EEF1A1, NKX1-2, CD99, PDIA6, CLTA, NBEAL2, TUBB, FAM3C, SBSN, KCNN2, HNRNPA3, RPL7A, SKOR1, RPL24, GAPDH, ARG1, PLIN2, HNRNPM, DSP, SCAPER, TH, IFI30, HNRNPA1, BLMH, SYNCRIP, SRP9, BSN, RPL13A, UBB, ALB, OSBP2, HNRNPU, CEP350, HNRNPA2B1, WIPF1, CLTC

Column: 41467_2026_76853_MOESM6_ESM.xlsx-UPN04_CTRL-Gene_Names
Genes (27): ACTB, IFI30, DDX5, WIPF1, ARG1, RPL24, FAM3C, HNRNPA3, TUBB, BLMH, PIGT, SKOR1, CD99, DSP, EEF1A1, NBEAL2, RPL13A, SCAPER, GAPDH, UBB, CLTA, TMED10, ALB, SRP9, HNRNPC, KCNN2, CEP350

Column: 41467_2026_76853_MOESM6_ESM.xlsx-UPN04_ARA-Gene_Names_primary
Genes (60): NRCAM, ACTB, STATH, C2CD3, CD99, GSTP1, SGO2, MUC19, LRP2, ASPRV1, MARF1, TMSB4X, ALB, H2BC14, ELAPOR1, HEATR6, TH, ZEB1, AHCYL1, ENO1, COL2A1, CDC42BPG, CAT, CST6, PLIN2, HNRNPA2B1, PIGT, WIPF1, GHITM, PFN3, CTSD, SBSN, BPIFB4, BLMH, EEF1A1, PRH1, NBEAL2, ARID1B, SCAF1, AMOT, ARG1, CEP350, OCLN, GAPDH, DSP, ALDOA, FABP5, DEUP1, OSBP2, S100A11, PAK1, PFN1, MDN1, IDE, BTAF1, NFATC3, RPL13A, HRNR, TUBA1A, SYNCRIP

Column: 41467_2026_76853_MOESM6_ESM.xlsx-UPN04_ARA-Gene_Names
Genes (35): DSP, BLMH, BPIFB4, PFN3, ACTB, OCLN, CTSD, COL2A1, OSBP2, CD99, ELAPOR1, PIGT, STATH, DEUP1, EEF1A1, ARG1, WIPF1, LRP2, ALDOA, IDE, AMOT, CST6, NBEAL2, ALB, MARF1, NFATC3, C2CD3, NRCAM, MUC19, PRH1, CAT, PAK1, SYNCRIP, HEATR6, FABP5

Column: 41467_2026_76853_MOESM6_ESM.xlsx-UPN04_ARA-gene_list
Genes (61): HNRNPA2B1, RPL13A, COL2A1, EEF1A1, MARF1, TH, ARG1, WIPF1, PIGT, ELAPOR1, SGO2, ARID1B, TMSB4X, PFN1, BTAF1, DSP, ALDOA, LRP2, IDE, SBSN, ALB, C2CD3, CST6, MDN1, BLMH, ZEB1, AMOT, CTSD, DEUP1, H4C1, GSTP1, NBEAL2, OCLN, ASPRV1, GAPDH, PAK1, CD99, BPIFB4, ENO1, MUC19, TUBA1A, H2BC14, HRNR, CDC42BPG, CAT, S100A11, ACTB, PRH1, SCAF1, FABP5, NRCAM, PFN3, NFATC3, OSBP2, PLIN2, STATH, GHITM, HEATR6, AHCYL1, SYNCRIP, CEP350

Column: 41467_2026_76853_MOESM6_ESM.xlsx-UPN05_CTRL-Gene_Names_primary
Genes (54): ARG1, RPL37A, RPL7A, GAPDH, CDK9, CELSR2, RPS11, CRIM1, NBEAL2, NKX2-2, H1-2, ROR2, WIPF1, ANKFN1, MMP1, OSBP2, HNRNPC, STATH, CDK18, SRGN, LILRB1, EYA4, NYAP1, ADAMTSL4, TMEM119, SEMG2, SEMG1, RPL13A, FCGR2B, HRNR, EEF1A1, SLC2A13, ASPRV1, BLMH, DNAH12, CYP4A11, COL5A2, HNRNPA2B1, AFF2, DAZAP2, ACTB, LCP1, DSP, LRP12, CD99, DDR1, CPZ, SFSWAP, ACP3, CTSD, MPRIP, KLK7, OVCH1, HNRNPA1

Column: 41467_2026_76853_MOESM6_ESM.xlsx-UPN05_CTRL-Gene_Names
Genes (35): CPZ, LILRB1, CDK18, SEMG2, OVCH1, EYA4, KLK7, STATH, HNRNPC, SLC2A13, MPRIP, COL5A2, TMEM119, GAPDH, DAZAP2, WIPF1, ANKFN1, ADAMTSL4, CD99, HNRNPA2B1, ARG1, DSP, BLMH, EEF1A1, DNAH12, CDK9, ACP3, NYAP1, NBEAL2, CTSD, CYP4A11, ACTB, DDR1, RPS11, LCP1

Column: 41467_2026_76853_MOESM6_ESM.xlsx-UPN05_CTRL-gene_list
Genes (55): DAZAP2, EYA4, RPS11, CDK9, NKX2-2, FCGR2B, BLMH, COL5A2, OSBP2, HNRNPC, HNRNPA1, ACP3, OVCH1, ADAMTSL4, ARG1, SLC2A13, SEMG1, CTSD, RPL37A, LILRB1, EEF1A1, STATH, CELSR2, CPZ, WIPF1, RPL7A, HNRNPA2B1, GAPDH, CD99, DDR1, NBEAL2, H4C1, KLK7, CRIM1, MPRIP, HRNR, AFF2, TMEM119, LRP12, LCP1, ACTB, ROR2, SRGN, CYP4A11, H1-2, DNAH12, NYAP1, ASPRV1, ANKFN1, DSP, SEMG2, RPL13A, CDK18, SFSWAP, MMP1

Column: 41467_2026_76853_MOESM6_ESM.xlsx-UPN05_ARA-Gene_Names_primary
Genes (46): CTSA, ACTB, PARP1, ZFP28, PKM, MIB1, COQ9, STATH, LILRB1, TYMS, GAPDH, PIGT, ADRB1, CTRB1, SBSN, HRNR, CST6, HMG20B, HBA2, ARG1, TRIM71, CELSR2, RAN, CELSR3, S100A9, ASPRV1, DSP, OSBP2, H2AZ2, CYP4A11, NBEAL2, DRC3, PCNT, SGO2, ALDOA, HBA1, LAMA2, BLMH, DDR1, WIPF1, GPRASP3, MME, TMEM119, CTSD, EFNA4, FSIP2

Column: 41467_2026_76853_MOESM6_ESM.xlsx-UPN05_ARA-Gene_Names
Genes (26): NBEAL2, DDR1, OSBP2, HBA2, RAN, ALDOA, ACTB, ARG1, CST6, CTSD, LILRB1, MME, WIPF1, BLMH, LAMA2, CTRB1, CYP4A11, STATH, H2AZ2, PKM, PARP1, HMG20B, COQ9, DSP, CTSA, FSIP2

Column: 41467_2026_76853_MOESM6_ESM.xlsx-UPN05_ARA-gene_list
Genes (47): CTRB1, GPRASP3, GAPDH, CTSA, SGO2, ACTB, LILRB1, PARP1, DRC3, S100A9, RAN, H2AZ2, LAMA2, ASPRV1, HBA2, PCNT, STATH, ZFP28, PKM, DSP, CELSR2, TMEM119, CST6, CYP4A11, ADRB1, SBSN, WIPF1, PIGT, DDR1, OSBP2, CELSR3, HMG20B, TRIM71, FSIP2, HBA1, H4C1, EFNA4, HRNR, ALDOA, BLMH, MIB1, COQ9, TYMS, CTSD, ARG1, NBEAL2, MME

Column: 41467_2026_76853_MOESM6_ESM.xlsx-UPN08_CTRL-Gene_Names_primary
Genes (53): CDH1, TMC7, HAL, PGK2, APOD, ASPRV1, TMSB4X, SERPINB3, PRF1, GAPDH, SRRM2, GSTP1, SBSN, PGK1, SLC2A3, SHROOM2, HSPG2, CELSR3, CALML5, PSMA5, FBN2, DSP, CTSD, IDE, HRNR, STATH, BLMH, TTLL13, ALB, TGM3, UBB, LRP8, GPR179, IQGAP1, PRR4, ENO1, B2M, PLIN2, ARG1, TTR, FABP5, H2AC1, CST6, RPS6, LCN1, LAP3, CD99, ACTB, NBEAL2, TBCD, MBOAT7, ADAMTS20, LILRB1

Column: 41467_2026_76853_MOESM6_ESM.xlsx-UPN08_CTRL-gene_list
Genes (54): TGM3, ASPRV1, FBN2, GAPDH, HAL, STATH, ADAMTS20, BLMH, ACTB, PSMA5, SLC2A3, SHROOM2, MBOAT7, RPS6, IDE, NBEAL2, HRNR, PGK1, LRP8, TTLL13, CELSR3, FABP5, CTSD, SERPINB3, CDH1, LCN1, DSP, TBCD, ARG1, LILRB1, H2AC1, TMC7, PLIN2, APOD, IQGAP1, PGK2, PRF1, TTR, PRR4, ENO1, B2M, H2BC4, UBB, ALB, CALML5, LAP3, SRRM2, CD99, GPR179, HSPG2, GSTP1, TMSB4X, SBSN, CST6

Column: 41467_2026_76853_MOESM6_ESM.xlsx-UPN08_ARA-Gene_Names_primary
Genes (97): DSP, ALB, ALDOA, GOLGA8F, TUBB, AZGP1, CSMD2, HNRNPA3, EFNB3, SERPINB2, RAC2, ADAM22, DDX51, SLC16A7, IDE, S100A7, SERPINB4, HSPA8, BLMH, ABRAXAS1, PRR4, SCAPER, SBSN, PKM, IRS1, PRDX2, WBP2, EYA4, ITIH1, JUP, WIPF1, FABP5, STATH, HNRNPA1, PRKDC, LYZ, MUC19, PLIN2, KANK1, DRC3, TRIO, RAN, CEP350, MBOAT7, BTAF1, SVEP1, GAPDH, TUBA1A, SERPINB3, S100A8, IFI30, TMEM132A, PGK1, TTR, NKX6-2, TGM3, SHROOM2, ASPRV1, APOD, PGK2, RPS21, DNAJC6, ARG1, HAL, RAB11FIP5, ATP6V0C, LCN1, TMEM108, GSN, DTL, UBB, HRNR, DUOX1, DNAH12, TEX11, S100A9, TOP2B, ANXA2, CALML5, PGM1, PTPRT, MPRIP, NBEAL2, CTSB, AKAP6, CTSV, CST6, PRB1, LTF, PITHD1, CRISP3, ENO1, ACTB, PLB1, EEF1A1, CTSD, PEBP1

Column: 41467_2026_76853_MOESM6_ESM.xlsx-UPN08_ARA-Gene_Names
Genes (53): FABP5, PRB1, GSN, LTF, RAN, RAC2, TUBB, PTPRT, CST6, TOP2B, HNRNPA3, MUC19, IDE, HSPA8, PLB1, ACTB, EEF1A1, KANK1, APOD, SHROOM2, CRISP3, BLMH, WBP2, RAB11FIP5, LYZ, DSP, TRIO, CTSV, TTR, WIPF1, EYA4, DTL, CTSB, NBEAL2, SCAPER, ARG1, GOLGA8F, UBB, STATH, RPS21, PGM1, IRS1, CTSD, ABRAXAS1, ANXA2, HNRNPA1, SERPINB4, DDX51, IFI30, TMEM108, MPRIP, ADAM22, TGM3

Column: 41467_2026_76853_MOESM6_ESM.xlsx-UPN08_ARA-gene_list
Genes (98): ALDOA, EYA4, ENO1, ATP6V0C, BLMH, GOLGA8F, JUP, DTL, MUC19, TUBA1A, UBB, APOD, TRIO, TMEM108, PGK2, CALML5, LCN1, DSP, PRH1, CTSB, S100A8, IFI30, PKM, SERPINB4, SERPINB3, ASPRV1, RAN, SLC16A7, ITIH1, CRISP3, EEF1A1, HAL, CTSD, NKX6-2, BTAF1, TGM3, ADAM22, LYZ, TEX11, RAB11FIP5, GSN, GAPDH, TMEM132A, RPS21, ABRAXAS1, PLIN2, PRR4, HSPA8, S100A7, PGM1, DUOX1, PRDX2, MBOAT7, CSMD2, KANK1, PITHD1, TOP2B, HRNR, WBP2, DDX51, TTR, DNAH12, DNAJC6, RAC2, HNRNPA3, PRKDC, HNRNPA1, NBEAL2, WIPF1, SHROOM2, LTF, TUBB, SCAPER, ARG1, AZGP1, ANXA2, SERPINB2, CEP350, ALB, AKAP6, CTSV, ACTB, STATH, EFNB3, CST6, PEBP1, SVEP1, PLB1, PGK1, DRC3, IDE, SBSN, MPRIP, S100A9, PTPRT, PRB1, IRS1, FABP5

Column: 41467_2026_76853_MOESM6_ESM.xlsx-UPN09_CTRL-Gene_Names_primary
Genes (226): RPL23A, CFL1, RPL6, DUOX1, SQOR, BLMH, RPRD2, RPL7A, RAB11A, HRNR, NDRG1, PLIN3, RAN, MUC19, GAPDH, TOPAZ1, CSPG5, PTMA, LRRFIP1, GLOD4, PRKDC, ACACA, LSP1, ATP5PO, IGF2R, RPL19, XRCC6, DNAH6, TYROBP, TUBB4B, COL12A1, PPP1R10, ALYREF, GALNT18, TUBA1A, RTN4, RNF208, CEP83, ISYNA1, PKM, LRPPRC, WASHC2A, RPS11, VAMP8, PGD, FKBP4, NUP98, ZNF282, HSPD1, CCT4, UQCRC2, ATP6V1E1, PCBP2, PYGL, MBOAT7, HSP90B1, PRKCSH, IRS4, HAUS6, MUC22, SHTN1, ARG1, COXFA4, GSTP1, SRGN, TOR1AIP1, NGLY1, RPL27A, MEX3D, WASF2, STMN1, SBSN, ITGB1, SLC25A3, TTR, XPO1, FEV, ACTC1, SERPINB3, CAP1, GGN, IQGAP1, NVL, GSN, PCBP1, IMMT, EVI2B, GAPVD1, CPT1C, P4HB, EEF1A1, RPS6, RPLP2, PRRT3, SPTY2D1, RPL18, ITGB2, ALDOA, FCGR1A, CTSD, ZNF792, LDHB, APOC3, COPS2, KHSRP, SERBP1, ELN, PDCD11, CTSB, MPO, TMEM131, USP47, TUFM, MYCBP2, RPL13, ERCC5, HSP90AB1, GNAI2, ARPC3, NAMPT, EFHD2, NUCB2, RIPOR1, PPIA, HSPA1A, LETM1, TMSB4X, CEP350, HDGF, RPL3, HNRNPA2B1, MTPN, DNHD1, GRPEL1, CD163, ATP5F1A, PGK1, BPIFB4, SNX2, ATG3, SDCBP, GREP1, PPP2R1B, CYBB, ATP5PD, ACTB, TMSB10, GALNT10, IFI30, PKD1L2, NF1, YBX1, FARSB, LASP1, GPI, ITPR2, RPL4, SOX1, TRIM46, COL9A1, ADGRA3, ESYT1, PUM1, CABLES1, BCL2L13, TLN1, PPP1R2, HADHA, HNRNPU, ARPC4-TTLL3, BET1, GATA4, PML, ANK3, GOLGA8F, SALL3, NIBAN1, EIF3F, DNAH12, ESRP2, HNRNPA1, DSP, TUBB, TCIRG1, PSMD8, XRCC5, COL1A2, NSD1, H2BC12L, MUC16, MX1, PRG3, SLC2A14, PLIN2, ILF3, SMG1, FCGR2B, RPL29, HSP90AA1, RNH1, DSCAM, EP400, TNRC6B, ATP5ME, NCOA2, ATP5F1B, RPL8, RPL17-C18orf32, RPL23, HCLS1, H1-4, LENG8, TKT, MAPK1IP1L, MNDA, SF3B2, SLC25A32, CYRIB, ASPRV1, HNRNPK, TCP1, RPS7, KNDC1, RPL38, H3-4, TRIM28

Column: 41467_2026_76853_MOESM6_ESM.xlsx-UPN09_CTRL-gene_list
Genes (229): MAPK1IP1L, UQCRC2, DNAH6, PKM, ESYT1, RIPOR1, RAB11A, CYRIB, H2AC4, H2BC4, XRCC5, RPL7A, HSPA1A, TCP1, IGF2R, TNRC6B, RPRD2, ATG3, COL12A1, TMEM131, LRRFIP1, HAUS6, GSN, ISYNA1, RPL17-C18orf32, ERCC5, GAPVD1, HNRNPA1, PYGL, CCT4, ALDOA, PCBP2, EEF1A1, EFHD2, ZNF792, CPT1C, TUBA1A, MPO, YBX1, LSP1, PPP1R10, MNDA, ITGB2, P4HB, HCLS1, HDGF, HSP90B1, TRIM46, ARPC3, COL9A1, SERBP1, NUCB2, RPS11, ELN, H1-4, TUFM, RPL6, SBSN, GAPDH, ATP6V1E1, COL1A2, HSPD1, KHSRP, XPO1, RPL8, GSTP1, PUM1, RNF208, CABLES1, RPL3, ATP5ME, RPLP2, HBA1, MUC19, FCGR1A, DNHD1, FARSB, MYCBP2, KNDC1, NSD1, FCGR2B, BET1, H2BC12L, CEP350, RPS7, DNAH12, COXFA4, RPL29, ANK3, ZNF282, TUBB4B, RPL38, HSP90AA1, TTR, LASP1, GALNT18, HNRNPA2B1, NUP98, ATP5PD, TYROBP, SERPINB3, CAP1, PPP1R2, PPIA, SMG1, SDCBP, DSP, NGLY1, NF1, BCL2L13, CEP83, PTMA, EVI2B, GALNT10, EP400, MEX3D, HADHA, SLC25A3, FKBP4, TKT, GATA4, PRKDC, SLC2A14, RTN4, GOLGA8F, BLMH, ITPR2, RPL18, WASHC2A, APOC3, PGK1, XRCC6, EIF3F, CTSD, WASF2, TRIM28, CSPG5, GREP1, ADGRA3, LDHB, MX1, HRNR, TOPAZ1, PSMD8, LETM1, SLC25A32, BPIFB4, SRGN, MUC16, ARPC4-TTLL3, RPL27A, NAMPT, ACTB, SQOR, NDRG1, IQGAP1, SOX1, HNRNPU, PGD, MUC22, SF3B2, RAN, HSP90AB1, RNH1, MTPN, LRPPRC, MBOAT7, TLN1, IRS4, PLIN3, GRPEL1, NVL, RPL19, ITGB1, ARG1, PLIN2, TCIRG1, PRKCSH, ATP5F1B, PRRT3, TUBB, PPP2R1B, COPS2, GPI, SHTN1, CYBB, RPL23, USP47, CD163, GNAI2, PRG3, HNRNPK, ACACA, IFI30, PDCD11, DSCAM, GGN, RPL4, TMSB10, RPS6, ILF3, SPTY2D1, TMSB4X, NCOA2, ESRP2, PKD1L2, RPL13, LENG8, CTSB, ATP5F1A, H3-4, ASPRV1, RPL23A, ALYREF, CFL1, SNX2, PCBP1, GLOD4, TOR1AIP1, VAMP8, SALL3, STMN1, IMMT, PML, ATP5PO, NIBAN1, FEV, ACTC1, DUOX1

Column: 41467_2026_76853_MOESM6_ESM.xlsx-UPN09_ARA-Gene_Names_primary
Genes (342): ANXA2, PNP, SLC25A6, PFKM, CALR, PKM, PARP1, CLTC, XRCC6, RPN1, KPNB1, RPL6, DSP, CTSB, ATP5PD, HCLS1, UNC13B, TRAPPC8, ERCC5, SDCBP, PLS3, PRDX6, HSD17B4, RTN4, EIF3A, UBB, HSP90AB1, SERPINF1, RPS6, EEF1D, COASY, CDK1, VAPA, VDAC2, SRP9, PYGL, CD55, MYL12A, RTN3, CTTN, PGD, SEC22B, SQOR, LASP1, MDH1, TAGLN2, PDIA6, NRDC, MPO, MAP4, CCT4, CEP83, ACTN4, HSPA1A, EBNA1BP2, TMED10, NUDC, ANXA1, LGALS3, NSD1, PABPC1, MCM2, PPP6C, MAT2A, MSH6, TUFM, EEF2, RPS12, HADHA, PSMB7, HSP90B1, DHX9, KYNU, HNRNPU, SET, ACTB, MCM6, IDH1, PSMA6, ATP5PB, ASNS, NAXE, NHLRC2, G3BP1, RPS2, CAPN1, DYNC1H1, NOP58, IQGAP1, RPS27L, AKR1A1, CACNA1G, WWC1, SUPT20HL1, PDIA3, RPL27, EFNB3, PFDN6, LMNA, IDH3A, CYC1, PRB1, RPL5, CARS1, TMSB4X, PSMD6, MYH9, ANP32A, H2BC3, HNRNPA1, RPLP0, CAPRIN1, DDR1, PRKDC, CCT2, HNRNPH1, ERMP1, RNH1, LRRC56, TARS1, DUOX1, PEX13, SLITRK5, RPS3A, WARS1, RAN, C3, FRMPD3, FCER1G, CCT7, PSME1, RPL10A, CANX, KTN1, CCT3, CKAP5, PCBP1, RPL21, TUBA1B, GNAI3, PGK1, GAPDH, HDAC1, OTUB1, SF3B1, PHB1, PLIN3, SLC3A2, STAT1, HSP90AA1, RPS28, HSPA9, MSN, MBOAT7, ST13, HNRNPR, S100A4, IFI30, BAG2, TKT, BLMH, DDX39B, CFL1, CCT8, CHD7, ASPRV1, UBE2I, TRAP1, SERPINB6, VDAC1, HBA2, HRNR, IARS1, SSRP1, COL11A1, ATP5F1A, ITIH2, RSL24D1, PPIA, RPL3, FABP5, SPTAN1, PA2G4, LORICRIN, UQCRC1, TOMM40, HSPA5, UBA1, CYB5B, PAFAH1B1, PLOD1, VCP, NME1-NME2, NAP1L1, HNRNPD, PSMD12, HSPA4, SERPINH1, CYP4A11, SYNCRIP, MYT1L, RPS20, HACD3, CHERP, TUBA1A, EIF2S1, DSTN, DDX3X, TECR, CISD2, PGAM1, GPI, NSUN2, SBSN, ANKRD36, DDX17, GANAB, YWHAZ, PSME3, IPO5, FUBP1, ATP5F1C, RTCB, IPO7, GPR179, WAS, IRS4, LDHA, HEATR5A, CDKN2A, TBCD, SRP14, EEF1A1, HNRNPK, SDHB, TMPO, MCM3, RPLP2, MTHFD1, FASN, HDAC7, ACTN1, H2BC15, CCDC187, CSTB, PTMA, GDI2, RPL4, RAD9B, P4HB, ENO1, MATR3, HNRNPA1L3, ZEB1, COX4I1, TUBB4B, CFL2, FUS, KIF5B, EIF2S2, SPTBN1, MSH2, RPL8, C1QBP, CAND1, AHSA1, AARS1, PLIN2, TUBB, APOC3, ATP5MF-PTCD1, TMEM119, CELSR2, LILRB1, PDCD6, ERP29, RPL30, CHD4, MIF, SMC3, HNRNPA2B1, NPEPPS, HNRNPC, PSMD11, CALM2, MX1, ALDOA, ACSL1, KANK1, ARHGAP1, ATP5F1B, NAMPT, UBE2K, CCDC142, EIF3E, AHNAK, GSTP1, NARS1, XRCC5, NDUFV1, CPS1, PC, H1-10, HSPA8, ARMC5, RUVBL2, EIF5A, BCL2L13, TRIM28, S100A13, HSPD1, CTPS1, SLC25A3, ATL3, TUBA1C, SERPINB8, FDPS, CAP1, CYB5R3, NDUFB10, DCHS2, SLC27A2, SSR4, NPM1, CD44, MYO7A, PON2, ARPC1B, PLEC, ARG1, PGM1, NDUFS2, TPM4, ANXA4, SCN4A, SARS1, RPL23A, ANXA3, PRDX1, GSK3A, FCGR2B, GSTM3

Column: 41467_2026_76853_MOESM6_ESM.xlsx-UPN09_ARA-gene_list
Genes (344): RPS3A, PSME1, ARPC1B, PRB1, XRCC5, RPS2, HSP90AA1, PGK1, DCHS2, HNRNPK, EEF1A1, HSP90B1, HSP90AB1, RPS6, EIF3E, MPO, NAXE, NDUFB10, PSMD11, RPS20, HSPD1, NARS1, ATP5PB, AARS1, CCT3, GPI, SSR4, CHD4, CCT8, RPS28, UBE2I, PGM1, PTMA, PDCD6, HSPA1A, CYB5R3, HNRNPA1, HSD17B4, DDX39B, ALDOA, SLC27A2, SLC25A3, SET, AKR1A1, CLTC, PLEC, ERCC5, TMSB4X, MYH9, RAD9B, RPS27L, XRCC6, HNRNPU, CALR, RUVBL2, PRKDC, PPIA, CTSB, RSL24D1, ANP32A, PPP6C, SMC3, CISD2, FRMPD3, HNRNPR, PC, GSTP1, HSPA8, RTN4, COASY, RPL30, DHX9, MDH1, ACTN4, DSP, CALM2, FCER1G, VCP, TMPO, HBA2, PYGL, H2BC15, PA2G4, IDH1, IPO5, CEP83, LDHA, P4HB, PKM, GDI2, ANXA4, TMED10, MATR3, RPLP2, PCBP1, ACTN1, C1QBP, CKAP5, HDAC1, IFI30, ASPRV1, NAMPT, ARHGAP1, G3BP1, BLMH, CFL2, EEF1D, ATL3, MCM3, CCT7, RPN1, KPNB1, PSMD6, EIF3A, LORICRIN, GSK3A, GSTM3, CCDC142, LGALS3, CD44, ANXA2, MYT1L, TOMM40, NDUFV1, MSH6, CELSR2, HNRNPA2B1, CFL1, PLIN2, LASP1, TUBA1A, RPS12, CYC1, ATP5F1C, IARS1, HACD3, CARS1, PSMD12, ANKRD36, SERPINB6, PHB1, FABP5, CDKN2A, TUBA1C, KYNU, GAPDH, GPR179, LILRB1, CHD7, BAG2, RPLP0, RPL10A, ST13, SRP14, VDAC2, ACTB, RPL6, S100A13, PNP, PDIA3, MAP4, NSD1, TECR, SDHB, ARMC5, COX4I1, PDIA6, C3, VDAC1, RPL3, SSRP1, NOP58, EIF5A, CSTB, H2BC3, WARS1, SEC22B, TRAP1, HCLS1, DDR1, CACNA1G, CCT4, ACSL1, SLC3A2, PLOD1, RTCB, LRRC56, NHLRC2, SLITRK5, TUBB4B, RPL5, NAP1L1, CCDC187, SF3B1, UBB, SRP9, HNRNPH1, CHERP, NME1-NME2, TAGLN2, TARS1, UBE2K, MTHFD1, MX1, HDAC7, LMNA, PLS3, RPL23A, NRDC, HEATR5A, SBSN, ERMP1, NPEPPS, MIF, SPTAN1, KTN1, RPL21, RPL8, KIF5B, ATP5F1B, PARP1, EBNA1BP2, PSMB7, DDX3X, HADHA, SPTBN1, YWHAZ, TUFM, WAS, COL11A1, RTN3, UNC13B, H1-10, CCT2, GNAI3, HSPA5, ATP5PD, CPS1, PLIN3, CDK1, ATP5MF-PTCD1, EIF2S2, TKT, GANAB, NSUN2, MCM6, ANXA1, CYB5B, SERPINF1, H3-3A, EIF2S1, MAT2A, IRS4, PGAM1, CTPS1, FCGR2B, SUPT20HL1, RPL4, ENO1, ITIH2, CANX, RPL27, MCM2, RNH1, DSTN, SERPINH1, TUBA1B, ERP29, FUS, IQGAP1, ZEB1, PFDN6, CAPRIN1, IDH3A, PGD, PSMA6, CYP4A11, S100A4, NUDC, APOC3, IPO7, PRDX6, SERPINB8, PRDX1, TRAPPC8, EFNB3, HSPA9, RAN, TMEM119, MYL12A, DDX17, H4C1, MSH2, AHSA1, CTTN, NDUFS2, AHNAK, MYO7A, PSME3, SDCBP, TPM4, TRIM28, MBOAT7, SQOR, SCN4A, FDPS, FUBP1, OTUB1, WWC1, HRNR, UQCRC1, BCL2L13, ATP5F1A, HSPA4, KANK1, CAND1, DUOX1, PABPC1, TUBB, NPM1, DYNC1H1, ARG1, SARS1, TBCD, HNRNPD, CAP1, ANXA3, EEF2, CAPN1, HNRNPC, MSN, HNRNPA1L3, FASN, PON2, PAFAH1B1, STAT1, SLC25A6, SYNCRIP, VAPA, UBA1, ASNS, PFKM, CD55, PEX13

Column: 41467_2026_76853_MOESM6_ESM.xlsx-UPN10_CTRL-Gene_Names_primary
Genes (167): PTMA, ATOSB, TMSB4X, MPRIP, MBOAT7, RPS3A, CBR1, ZNF292, OBSCN, RACK1, IL4I1, ATP5IF1, BLMH, IRS4, DSP, HSP90B1, IQGAP1, H2BC12L, FKBP4, NCOA2, PKM, TMSB10, TUBA1A, PLXNA2, EEF1A1, LTF, NIBAN1, TBCD, GSTP1, NUCB2, TRIB3, PIAS1, RPL8, CYBB, ESYT1, HADHB, TLN1, BCL2L13, RPL29, RAN, TGM3, TUBB, COL11A2, CSPG5, TIAM2, ACTB, PKD1L1, CTSB, ATP5PD, PLIN3, STXBP5L, PGD, MSANTD2, LRTM3, PSMD8, VPS13B, RAB11A, VASP, SVEP1, UBB, SLC25A5, CHD5, CSTB, AHNAK, DMC1, RPL13, WDR97, ACTG1, HNRNPH1, APOC3, RPS23, PPIA, CALML5, ITGB1, KANK1, CFAP61, H1-4, CAP1, PGM1, LIPG, PRKCSH, SERPINB2, ATP5MC2, MAPK1IP1L, PEG10, MX1, FABP5, RTN4, CACNA1D, OTUB1, TKT, SERPINB12, HERC1, MTNAP1, DCTN2, ENO1, PCBP1, CD163, INTS6L, CFL1, HSP90AA1, SLF2, RPS6, HCLS1, ARG1, KCNQ5, ACAA2, HSPA1A, GPI, ELN, MCF2L, CS, ATP5F1A, LSP1, RAB7A, ZC3H3, HSPD1, UBAP2, HNRNPU, F5, ACTA1, ALOX5, CCT4, SBSN, HNRNPA0, GAPDH, ITGB2, COL1A2, LASP1, EYA4, STMN1, CCT2, ALB, TCP1, HNRNPA3, TTR, NAMPT, CYB561A3, LDHB, SLC25A3, CTSD, PRKDC, H2AJ, WIPF1, NUCLEOLIN, ANXA2, TTC8, TMPO, PGK1, LRPPRC, COL4A5, HRNR, GNAI2, KLK7, ATP6V1E1, PPP2R1A, ALDOA, SERPINB3, PIP, STRN4, PYGL, TMEM131, C4orf54, PFN1, DENND5B, NEURL4, WASF2

Column: 41467_2026_76853_MOESM6_ESM.xlsx-UPN10_CTRL-gene_list
Genes (168): PEG10, ENO1, BCL2L13, MCF2L, AHNAK, HSPA1A, UBAP2, TMEM131, ELN, MBOAT7, NIBAN1, RPS6, CYBB, PGK1, RAN, PGM1, RAB11A, STRN4, ZNF292, LRPPRC, ATP5F1A, HSPD1, CS, FABP5, ARG1, KCNQ5, PFN1, WASF2, OTUB1, SERPINB3, TGM3, LIPG, PYGL, PSMD8, MSANTD2, CSPG5, LRTM3, TBCD, PGD, TRIB3, CHD5, PPP2R1A, MX1, HADHB, ACTB, SERPINB2, NAMPT, ALDOA, H1-4, SLC25A3, PCBP1, H2AJ, HERC1, ITGB2, PLXNA2, NEURL4, TCP1, GSTP1, CBR1, TLN1, CD163, PRKCSH, ATP5PD, C4orf54, SLF2, ATP6V1E1, TUBB, BLMH, CALML5, PIP, VASP, MAPK1IP1L, CFAP61, COL1A2, PKM, EYA4, ATP5MC2, TKT, ALOX5, CCT4, SERPINB12, KLK7, H2BC12L, ATOSB, DCTN2, WIPF1, GAPDH, NCOA2, CSTB, CYB561A3, DSP, ACTA1, STXBP5L, PIAS1, SLC25A5, HNRNPH1, HSP90B1, RAB7A, RTN4, ACTG1, RPL29, RPS23, PKD1L1, SVEP1, ANXA2, APOC3, NUCB2, RPL8, HCLS1, HNRNPA0, TMPO, HBA1, VPS13B, TTR, KANK1, TMSB4X, DENND5B, TIAM2, IL4I1, ALB, CACNA1D, LTF, TTC8, RACK1, GNAI2, INTS6L, WDR97, TUBA1A, SBSN, CFL1, RPS3A, LSP1, IRS4, PTMA, TMSB10, EEF1A1, CTSB, PPIA, ZC3H3, CCT2, PRKDC, COL4A5, ITGB1, F5, GPI, LASP1, UBB, MTNAP1, PLIN3, HNRNPU, ESYT1, NUCLEOLIN, LDHB, COL11A2, IQGAP1, MPRIP, STMN1, RPL13, OBSCN, CTSD, HSP90AA1, FKBP4, HRNR, DMC1, HNRNPA3, ACAA2, CAP1, ATP5IF1

Column: 41467_2026_76853_MOESM6_ESM.xlsx-UPN10_ARA-Gene_Names_primary
Genes (277): HSPD1, ALYREF, HSP90AA1, TKT, TALDO1, ATP5F1A, TECR, PRDX1, MATR3, TLR2, SNRNP70, STATH, HSP90AB1, PGM1, B2M, TUBB, RPS2, TPR, ACP1, MAMSTR, ZFHX3, RPS16, TGM3, YBX1, CTSC, SYNJ1, GSTP1, CTSD, ABI3BP, IQGAP1, PLS3, PKM, NAP1L1, HNRNPR, EIF4A1, CCDC78, TUBB4B, ATP5F1C, COPS6, PDIA3, PIGT, RPA2, ATP5F1B, TXN, SUPT16H, HNRNPC, COL9A3, H2BC11, VDAC1, CST6, LGALS3, DSTN, CCT2, SLC3A2, PHPT1, CCT8, HSPA1A, YWHAQ, YWHAZ, ACTG1, NPM1, VIRMA, ELF2, HSD17B4, GPI, VCP, PSMD6, SSR4, CLPTM1, CALML5, PNP, ANXA11, RPL23A, CPS1, RPS4X, HSPA9, PDIA6, PLXNC1, EEF1D, PLEC, LDHA, EIF2S1, MYL12A, LAP3, S100A13, SERPINH1, PSMC6, RPS18, ANXA4, GAPDH, MYH9, NOP58, RBBP7, PA2G4, CHD4, ASPRV1, EIF3A, THRAP3, LYPD3, RPL26, GOT2, NRXN1, PRKDC, EEF1G, TMPO, CAT, TMBIM6, HADHA, RPS27, UBE2I, UQCRC1, PRB3, S100A4, HNRNPA1, SLC9A3, PSMA6, H2BC12L, MCF2L, RBM15, GNAI1, TPI1, KPNB1, HNRNPU, RPS3A, FEN1, HSPA5, MICALL1, POU3F2, RPS8, CCNB3, MSN, DPYD, DYNC1H1, PHGDH, ACTN4, SLC6A15, SRSF10, TRIM28, LMNB1, NARS1, DDX5, TUBA1C, CLTC, UBE2E3, COL6A3, PXDN, PLXNA1, PGK1, FASN, RPL5, EEF1A1, ARG1, S100A9, SNX6, MSH6, SKP1, AHCY, GANAB, CHD7, ANXA2, ALDOA, UBB, SPTBN1, ENO1, HBA2, HNRNPK, TYROBP, EIF3E, SLC25A4, SLC25A3, PODXL, FAT4, H1-4, RPL6, HNRNPD, CALM1, MCM7, TUBA1A, CD99, ITIH2, YWHAB, MDH1, RPS19, NME1-NME2, NUCLEOLIN, AHNAK, CYB5B, RPN1, NNMT, SLC16A1, EEF2, RPS24, CALR, DCDC1, HRNR, EIF2S2, HSPA8, SDCBP, MTHFD1, CTSB, PRDX3, PDCD6, YWHAE, ANXA1, NME1, PPIA, UBA1, SET, MAT2A, SNU13, SMC4, SYNCRIP, FER1L5, CFL1, RPL4, RPS28, G3BP1, RPL27, OTUB1, DDX21, DDX39A, DHX9, RPS27L, SLC2A3, PTPRO, AARS1, MCM6, RPL13, NOLC1, CANX, CSTB, DDX17, EPB41, P4HB, ANXA3, HNRNPA2B1, CHMP1A, LMNA, LAMC1, RTN3, CCT7, PHB1, SBSN, VDAC2, EIF4G1, TUFM, RPS20, FCGR2B, G6PD, HDAC1, PGAM1, TMSB4X, H1-10, DSP, GRIA2, NOP56, XPO1, RPL21, XRCC6, HMGN5, EIF2S3, H3-7, CALD1, YBX3, WIPF1, BLMH, EIF5AL1, RAB5B, RAN, SERPINF1, KIAA0825, PRH1, FCER1G, MARCKS, RPL14, CCL18, MIF

Column: 41467_2026_76853_MOESM6_ESM.xlsx-UPN10_ARA-Gene_Names
Genes (153): MSN, CTSC, SLC3A2, XRCC6, P4HB, EIF5AL1, RPS3A, PSMD6, SKP1, CHMP1A, UBE2I, CCT2, KIAA0825, COPS6, CYB5B, PIGT, TUFM, SET, PPIA, TKT, HSPA8, S100A13, EEF1D, SLC6A15, HNRNPD, PRDX1, EEF1A1, HNRNPC, MSH6, RPS27L, RPS16, PRH1, RAB5B, PDCD6, TMBIM6, MATR3, OTUB1, DPYD, MICALL1, RAN, CTSD, SNX6, SNRNP70, FER1L5, VDAC2, PHGDH, RBM15, RPN1, HNRNPA2B1, CFL1, RPS8, B2M, UQCRC1, FASN, CLPTM1, NNMT, RPA2, UBB, PTPRO, G3BP1, HNRNPR, VCP, DSTN, GNAI1, YWHAE, HDAC1, GSTP1, XPO1, YWHAZ, EIF4G1, CPS1, MYH9, ACTG1, DCDC1, SYNJ1, DSP, DDX21, TPR, HSPD1, TLR2, NRXN1, PLEC, NPM1, MDH1, COL9A3, RPS20, PLS3, ARG1, SSR4, SRSF10, NUCLEOLIN, PHB1, NAP1L1, YWHAB, BLMH, ANXA11, RPL27, PDIA3, PGM1, MCM6, MTHFD1, NME1-NME2, ABI3BP, RPS2, CHD4, GPI, RPL26, RPS19, DDX17, COL6A3, YWHAQ, DDX5, TUBB, RPS28, ACTN4, CANX, HNRNPU, CTSB, RPL23A, RPL5, FCER1G, GANAB, HNRNPA1, ITIH2, TYROBP, CAT, ATP5F1B, FAT4, G6PD, HADHA, HBA2, NARS1, SERPINH1, MCF2L, RBBP7, PRB3, SLC25A4, HSPA9, RPS24, SLC16A1, HSD17B4, WIPF1, EPB41, CALM1, PSMA6, DYNC1H1, CST6, RPL14, TGM3, CALD1, STATH, ANXA4, THRAP3

Column: 41467_2026_76853_MOESM6_ESM.xlsx-UPN10_ARA-gene_list
Genes (278): SUPT16H, MARCKS, MAT2A, RBBP7, PODXL, TGM3, POU3F2, PRB3, MSH6, HNRNPD, TMPO, SLC6A15, PNP, GOT2, TXN, EIF4G1, NUCLEOLIN, RPL6, SNRNP70, MICALL1, COL9A3, PTPRO, PLS3, RAB5B, CTSD, ANXA11, CCT8, RPL26, CHD7, SNX6, PIGT, HNRNPU, PA2G4, TLR2, MTHFD1, VDAC2, EIF3A, HNRNPA1, EIF2S1, CYB5B, DDX21, PHGDH, DYNC1H1, CANX, RPS3A, CSTB, RPN1, HSPA8, TECR, RPS19, SPTBN1, RTN3, SLC25A4, PXDN, SLC9A3, PHPT1, HADHA, HSPA9, UBB, VIRMA, PRDX1, RPS20, CALM1, IQGAP1, LGALS3, FEN1, NRXN1, EEF1A1, RPL5, YBX1, ANXA3, HNRNPR, MDH1, SYNCRIP, CALD1, NPM1, HRNR, EEF1D, MSN, PGAM1, RAN, TUBA1A, SERPINH1, RPS8, ITIH2, VCP, NME1-NME2, GRIA2, CLTC, DHX9, EIF5AL1, HSPA5, ATP5F1B, DCDC1, FCGR2B, SLC16A1, RPL4, ENO1, RPS24, VDAC1, COPS6, NOP56, DDX39A, TRIM28, KIAA0825, TUFM, ANXA1, WIPF1, G3BP1, YWHAE, CCDC78, MCM6, G6PD, EIF2S2, TPR, RPS27, DDX5, DDX17, CALR, MAMSTR, GSTP1, MIF, LMNB1, ZFHX3, NOLC1, MCF2L, STATH, S100A13, UBE2E3, RPA2, XPO1, HMGN5, MYH9, PLXNA1, TMBIM6, ELF2, H2BC11, HSP90AB1, SRSF10, CST6, RBM15, HBA2, FAT4, ACTG1, NME1, TYROBP, CAT, CTSB, RPS27L, H2BC12L, LMNA, H3-7, PHB1, PLXNC1, ARG1, GNAI1, CCL18, MYL12A, CPS1, EEF2, AARS1, HNRNPK, HNRNPC, HSP90AA1, TALDO1, H1-10, NNMT, PLEC, LAMC1, PGM1, B2M, H1-4, TUBB4B, ALDOA, SBSN, FCER1G, S100A9, ALYREF, OTUB1, EIF2S3, GPI, ASPRV1, CHMP1A, PSMA6, HSPA1A, BLMH, FASN, HDAC1, MCM7, TMSB4X, TUBB, SLC2A3, RPS4X, HNRNPA2B1, AHCY, DSTN, SKP1, ATP5F1A, AHNAK, CCT7, TUBA1C, CCT2, LYPD3, RPL14, ACP1, CLPTM1, SET, KPNB1, CHD4, S100A4, ABI3BP, PRDX3, SYNJ1, PSMD6, YWHAQ, EPB41, PPIA, SNU13, SSR4, YBX3, HSD17B4, PGK1, TKT, RPS2, CCNB3, PKM, NAP1L1, UBE2I, GAPDH, UBA1, GANAB, SERPINF1, RPS18, H4C1, CTSC, YWHAZ, TPI1, NARS1, ACTN4, PRH1, NOP58, CALML5, RPS28, SLC3A2, YWHAB, MATR3, RPS16, LDHA, CFL1, RPL21, RPL27, EIF4A1, EIF3E, P4HB, RPL13, LAP3, PSMC6, PDIA6, DSP, XRCC6, DPYD, RPL23A, CD99, FER1L5, ATP5F1C, EEF1G, PDCD6, UQCRC1, PRKDC, ANXA4, SLC25A3, COL6A3, HSPD1, SDCBP, THRAP3, ANXA2, PDIA3, SMC4

Column: 41467_2026_76853_MOESM7_ESM.xlsx-Villani_et_al_GeneSets_DCs-gene_symbol
Genes (176): LGALS2, EHD4, MICAL2, VAV3, DUSP2, AREG, CLEC10A, DNASE1L3, VAC14, F13A1, S100A8, APOL1, PLBD1, ANXA1, FNBP1, XCR1, PAFAH1B3, GCSAM, RAB27A, LMNA, PPM1M, CADM1, ASAP1, NOD2, ETS2, B3GNT7, LRRC18, ANPEP, SLAMF8, CACNA2D3, SLAMF7, SLC24A4, CYP2E1, FCRL6, TLR10, CD1C, IDO2, NLRP12, RETN, BCL6, ZNF366, CSRP1, NAIP, BST1, MTERF2, AOAH, MBOAT7, PIK3CB, NET1, HBEGF, OSBPL3, FCN1, CD163, INF2, SLC2A3, HLA-DPA1, PALM2AKAP2, ADAM8, HAVCR2, CPNE3, TGM2, ASGR1, PID1, IL1B, DSE, ITGA5, RAB3D, PDLIM7, NR4A2, CLIC2, ELOVL5, HLA-DQB1, CD93, PRELID2, LYZ, VCAN, PDLIM1, WDFY4, ADAM15, CD59, NAV1, CLEC4A, CD14, STX3, MGST1, NDRG2, CCND1, ENPP1, SLC66A1, CD33, CD40, LIMA1, CD36, IL1RN, ACSS2, GSTM4, HNMT, MTMR11, ENTPD1, TREM1, PDE4DIP, ADAM28, CCR6, ID2, CYB5R3, CCSER1, HLA-DOB, CD1E, CPVL, CD2, ASB2, KIF16B, CAMK2D, STING1, NCALD, THBD, SLC9A9, LACC1, CLEC17A, RNASE2, KCNK6, BATF3, CSTA, APOL3, IL13RA1, PTAFR, DST, ACTN1, PER1, SHTN1, RGS10, MNDA, RAB11FIP4, SMN1, PTK2, FHIP1B, FCGR2B, GYPC, S100A9, LAT2, PPM1H, DENND1B, CES1, CLNK, PLCD1, PPA1, NFE2, TRERF1, HLA-DPB1, CLEC9A, DUSP10, TMEM14A, FUCA1, S100A12, SNX3, NLRP3, CREB5, EREG, SNX22, CTTNBP2NL, FLT3, BTLA, FPR1, DPP4, PEA15, IL27RA, CSF3R, FCER1A, CD38, PTGS1, SCARF1, DHRS3, CD1D, IDO1, MPP7, FAM135A

Column: 41467_2026_76853_MOESM10_ESM.xlsx-Supplementary_Figure_S3C-Supp_Fig_S3C
Genes (5): C2, C3, C4A, C6, C5
